Paper: PMC7291781
Source: Rummagene, which extracts columns of genes from supplementary tables. Genes are given as human symbols even where the study used another organism, and not in the table's order.

Column: fphys-11-00542.nxml--Genes
Caption: using the comparative Ct method. The primers for the relevant genes are summarized in **Table 3**  Primer sequences for qRT-PCRKCTD12CD45ZNF383C7orf33MMP8CYPBELOVL4SNCAIL33GAPDH
Genes (10): IL33 ZNF383 SNCA ELOVL4 GAPDH PPIB MMP8 KCTD12 C7orf33 PTPRC
